Paper: PMC4253612
Source: Rummagene, which extracts columns of genes from supplementary tables. Genes are given as human symbols even where the study used another organism, and not in the table's order.

Column: 13059_2014_533_MOESM1_ESM.xlsx-Supplementary_table_S5-Unnamed_13
Genes (653): ABCA4, ABCB9, ABCG8, ABLIM2, ABLIM3, ACO2, ACSBG2, ACTL8, ACTR3, ADAM12, ADAMTS7, ADAP1, ADARB2, ADCY6, ADGRB2, ADSS1, AGAP1, AGAP3, AGPAT3, AGXT, AIPL1, AJAP1, AK5, AKIRIN2, ALOX5AP, AMN, AMOTL2, ANKLE1, ANKRD33, ANO1, ANO2, AP2A2, AP5Z1, APEH, API5, APLNR, APOBEC3A, APRT, AQP12A, AQP3, ARF1, ARFGAP3, ARGLU1, ARHGAP39, ARHGAP8, ARK2C, ARMC7, ASIC1, ASRGL1, ASS1, ATF7IP2, ATP10A, ATP12A, ATP13A2, ATP6V0E1, AVIL, B3GNT2, BAIAP2, BCAR1, BCDIN3D, BCL11B, BCL7A, BCOR, BCS1L, BEGAIN, BOK, BRD3, BRI3, C10orf71, C10orf90, C11orf21, C16orf86, C1orf174, C20orf173, C2CD2, C2CD2L, C2orf72, C7orf33, CACNA1B, CALN1, CAMK1D, CAMK2B, CAMK2G, CAPN11, CAPN7, CARHSP1, CATIP, CBARP, CBFA2T3, CBR1, CBS, CBX7, CBY3, CCDC174, CCDC8, CCND1, CCND2, CD151, CD247, CD7, CDC123, CDH23, CDH4, CDPF1, CDS2, CDT1, CDV3, CENPM, CES2, CFAP20DC, CFAP46, CHGB, CHMP6, CIBAR2, CIDEC, CKS2, CLCN5, CLDN20, CLEC16A, CLEC2L, CLIC1, CMIP, CNPY1, COL18A1, COL26A1, COL2A1, COLGALT1, COQ8A, CORO6, COX4I1, COXFA4L3, CPSF1, CR1L, CRACD, CREB3L2, CREBBP, CRISPLD2, CRK, CSNK1D, CTCFL, CTIF, CTNND2, CTSB, CTSL, CTSZ, CTTN, CUL4B, CXCR4, CXXC5, CYFIP2, CYP26B1, CYP4F12, CYS1, CYTH1, DAB2IP, DALRD3, DAO, DAPK1, DAZAP1, DCUN1D1, DDX39A, DDX6, DEGS2, DGCR2, DGKD, DHRS3, DHX37, DIRAS1, DIRAS2, DISP3, DLEU7, DLGAP2, DLK2, DMBX1, DNAH17, DNAJB8, DNLZ, DOCK1, DOCK2, DPF3, DPRX, DPYSL4, DSCAM, DSTN, DUSP2, DUSP8, ECEL1, ECHDC3, EDAR, EEF1E1, EFCAB8, EFHB, EGFR, EID3, EIF4EBP1, EIF5A, ELAC2, ELL, EME2, EML6, ENGASE, EPHB1, EPN1, ETS2, EXOG, F2RL2, F2RL3, FADS3, FAM131A, FAM131C, FAM171A1, FAM240C, FAM43A, FAM53B, FANCF, FBN3, FBXL15, FBXO27, FEN1, FGF4, FGFR4, FGFRL1, FOSL2, FOXN1, FOXO1, FOXP1, FOXS1, FRMD1, FRMD4A, FUBP1, FZR1, GABBR2, GAK, GAPVD1, GAS1, GAS2L1, GBE1, GCDH, GET4, GFI1, GFPT2, GINS2, GLDN, GLI2, GNA11, GNA12, GNAI2, GNAO1, GPBP1, GPC1, GPR17, GRB7, GRK2, GSE1, GTF3C4, GUSB, H1-10, H6PD, HDAC4, HGFAC, HIVEP3, HNF4A, HOXA11, HOXD12, HPCAL1, HPN, HS3ST1, HS6ST1, HSD17B10, HSD17B14, ID2, IER5, IFFO2, IGHMBP2, IL2RA, IL4R, IMP3, INF2, INHBB, INMT, INPP5E, INSC, INSM2, IQSEC1, IRF2BP2, IRX2, IRX4, ISYNA1, ITGB2, ITIH4, ITSN1, JAM3, JPH3, KATNB1, KCMF1, KCNJ15, KCNJ8, KCNK3, KCNK9, KCNMB1, KCNN3, KCNQ2, KCNT1, KIAA0513, KIAA2012, KIF12, KIF14, KIF1A, KIF26A, KIF6, KLF13, KLF4, KLHL18, KLHL21, KMT5B, KNDC1, KPNA6, KSR1, LANCL2, LARGE2, LBR, LCN12, LDLRAD4, LGALS4, LHFPL7, LHX5, LINGO2, LMO1, LRFN2, LRRC3, LRRC74A, LRTM2, LTB4R, LTO1, MAMSTR, MAP1LC3C, MATN1, MCFD2, MCHR1, MDGA1, MEAK7, MED9, MEOX1, MEPCE, METTL8, MFAP2, MGLL, MGMT, MICA, MINDY3, MPG, MPPED1, MRTFB, MSX2, MUC6, MVB12B, MYBL1, MYEOV, MYH13, MYL9, MYOM3, NAALADL2, NCOR2, NCS1, NDRG1, NDUFA13, NDUFV1, NEGR1, NFKB2, NHERF2, NLRP12, NLRP5, NME3, NNMT, NOP2, NPPA, NR1D1, NSMCE3, NUDT16L1, OCSTAMP, ODC1, OPTC, OR6J1, ORAI2, ORM1, OSGIN1, OTP, OTUB1, OTUB2, OXT, P2RX7, P2RY2, P3H1, PACS1, PADI1, PAX7, PCBP3, PDE2A, PDE4A, PDIA5, PDK2, PDZD8, PEBP1, PEDS1-UBE2V1, PEPD, PER2, PEX14, PGBD5, PGLS, PIGZ, PIK3R5, PIM3, PIN1, PITPNA, PITX1, PJVK, PLA2G2F, PLCG2, PLEK2, PLEKHA1, PLEKHF2, PMEPA1, PMM1, PNOC, PODXL, POFUT2, POP1, PPARA, PPARGC1B, PPIF, PPOX, PPP1R26, PRDM11, PRDM16, PRKAG2, PROC, PROK1, PRPF18, PRR15, PRR7, PRRC2A, PRSS21, PRSS57, PRXL2C, PSAPL1, PSAT1, PTBP2, PTCH2, PTGIS, PTPN18, PTPN23, PTPRCAP, PTPRD, PTPRF, PTPRG, PTPRN2, PTPRU, PTTG1IP, PUS1, PXDC1, PXDN, RAB20, RAB43, RAB6C, RAI14, RASGRP3, RB1CC1, RBBP6, RBFOX1, RCOR2, RGS3, RHOBTB2, RHOU, RIPK4, RNASEH2B, RNF180, RNF26, ROR2, RPL3, RPL38, RPL7, RPLP0, RPLP1, RPS24, RPS3A, RREB1, RRM1, RSAD1, RSBN1L, RSPH6A, RXRA, SACK1G, SALL3, SAMD5, SAMD7, SAMM50, SARDH, SART1, SATB2, SCAF8, SCARB1, SCRN2, SDK1, SDK2, SEC13, SEL1L, SELENOH, SELENON, SEMA4C, SEMA5B, SERBP1, SERPINA11, SERPINH1, SETBP1, SFXN1, SFXN5, SGK2, SGSM3, SH3GL1, SKI, SLC12A7, SLC13A5, SLC1A4, SLC24A3, SLC25A37, SLC2A10, SLC2A7, SLC35E4, SLC35G4, SLC39A11, SLC41A3, SLC5A2, SLC5A3, SLC6A20, SLC7A10, SLC7A5, SLC9D1, SLCO2A1, SMIM29, SMNDC1, SMO, SNTB1, SORBS1, SORBS2, SORCS2, SOWAHB, SOX10, SOX11, SOX8, SP3, SPATS2L, SPDYC, SPNS2, SPRYD3, SPSB1, SSBP2, SSR1, ST3GAL1, STAT6, STIM2, STUM, STYXL1, SUCLG1, SUSD6, TAFA5, TBC1D21, TBC1D22A, TBX18, TBX2, TBX5, TCERG1L, TCF21, TCF7L2, TEAD1, TEF, TEP1, TEX22, TFAP2C, TGM2, TGM6, THBS2, THOP1, TLCD2, TLDC2, TLE1, TLE3, TLN2, TLNRD1, TM7SF2, TMEM126B, TMEM132C, TMEM160, TMEM161A, TMEM17, TMEM200C, TMEM45A, TMPRSS9, TNFRSF1B, TNR, TNRC6B, TNS3, TOP2B, TRAF3IP2, TRIM65, TRIM8, TRRAP, TSC22D3, TSKU, TSNARE1, TUBGCP4, TXNRD2, UBAP1L, UBE2QL1, UBE3A, UHRF2, USP13, USP44, UVSSA, VAV2, VEGFA, VKORC1L1, VPS13D, WDR45B, WDR5, WIPI1, WNT10A, WNT5A, WNT9A, WSCD2, ZBTB40, ZBTB43, ZBTB7B, ZC3H12A, ZDHHC8, ZFAND3, ZFHX3, ZFP36L2, ZFPM1, ZHX2, ZMIZ1, ZMYND11, ZNF18, ZNF212, ZNF354C, ZNF507, ZNF618, ZNF7, ZNF716, ZNF768, ZNF775, ZNF862, ZNF880, ZSCAN25

Column: 13059_2014_533_MOESM1_ESM.xlsx-Supplementary_table_S5-Unnamed_15
Genes (659): ABCA4, ABCB9, ABCG8, ABLIM2, ABLIM3, ACO2, ACSBG2, ACTL8, ACTR3, ADAM12, ADAMTS7, ADAP1, ADARB2, ADCY6, ADGRB2, ADSS1, AGAP1, AGAP3, AGPAT3, AGXT, AIPL1, AJAP1, AK5, AKIRIN2, ALOX5AP, AMN, AMOTL2, ANKLE1, ANKRD33, ANO1, ANO2, AP2A2, AP5Z1, APEH, API5, APLNR, APOBEC3A, APRT, AQP12A, AQP3, ARF1, ARFGAP3, ARGLU1, ARHGAP39, ARHGAP8, ARK2C, ARMC7, ASIC1, ASRGL1, ASS1, ATF7IP2, ATP10A, ATP12A, ATP13A2, ATP6V0E1, AVIL, B3GNT2, BAIAP2, BCAR1, BCDIN3D, BCL11B, BCL7A, BCOR, BCS1L, BEGAIN, BOK, BRD3, BRI3, C10orf71, C10orf90, C11orf21, C16orf86, C1orf174, C20orf173, C2CD2, C2CD2L, C2orf72, C7orf33, CACNA1B, CALN1, CAMK1D, CAMK2B, CAMK2G, CAPN11, CAPN7, CARHSP1, CATIP, CBARP, CBFA2T3, CBR1, CBS, CBX7, CBY3, CCDC174, CCDC8, CCND1, CCND2, CD151, CD247, CD7, CDC123, CDH23, CDH4, CDPF1, CDS2, CDT1, CDV3, CENPM, CES2, CFAP20DC, CFAP46, CHGB, CHMP6, CIBAR2, CIDEC, CKS2, CLCN5, CLDN20, CLEC16A, CLEC2L, CLIC1, CMIP, CNPY1, COL18A1, COL26A1, COL2A1, COLGALT1, COQ8A, CORO6, COX4I1, COXFA4L3, CPSF1, CR1L, CRACD, CREB3L2, CREBBP, CRISPLD2, CRK, CSNK1D, CTCFL, CTIF, CTNND2, CTSB, CTSL, CTSZ, CTTN, CUL4B, CXCR4, CXXC5, CYFIP2, CYP26B1, CYP4F12, CYS1, CYTH1, DAB2IP, DALRD3, DAO, DAPK1, DAZAP1, DCUN1D1, DDX39A, DDX6, DEGS2, DGCR2, DGKD, DHRS3, DHX37, DIRAS1, DIRAS2, DISP3, DLEU7, DLGAP2, DLK2, DMBX1, DNAH17, DNAJB8, DNLZ, DOC2B, DOCK1, DOCK2, DPF3, DPRX, DPYSL4, DSCAM, DSTN, DUSP2, DUSP8, ECEL1, ECHDC3, EDAR, EEF1E1, EFCAB8, EFHB, EGFR, EID3, EIF4EBP1, EIF5A, ELAC2, ELL, EME2, EML6, ENGASE, EPHB1, EPN1, ETS2, EXOG, F2RL2, F2RL3, FADS3, FAM131A, FAM131C, FAM171A1, FAM43A, FAM53B, FANCF, FBN3, FBXL15, FBXO27, FEN1, FGF4, FGFR4, FGFRL1, FOSL2, FOXN1, FOXO1, FOXP1, FOXS1, FRMD1, FRMD4A, FUBP1, FZR1, GABBR2, GAK, GAPVD1, GAS1, GAS2L1, GBE1, GCDH, GDF10, GET4, GFI1, GFPT2, GINS2, GLDN, GLI2, GNA11, GNA12, GNAI2, GNAO1, GOLGA6L6, GPBP1, GPC1, GPR17, GRB7, GRK2, GSE1, GTF3C4, GUSB, H1-10, H6PD, HDAC4, HGFAC, HIVEP3, HNF4A, HOXA11, HOXD12, HPCAL1, HPN, HS3ST1, HS6ST1, HSD17B10, HSD17B14, ID2, IER5, IFFO2, IGHMBP2, IL2RA, IL4R, IMP3, INF2, INHBB, INMT, INPP5E, INSC, INSM2, IQSEC1, IRF2BP2, IRX2, IRX4, ISYNA1, ITGB2, ITIH4, ITSN1, JAM3, JPH3, KATNB1, KCMF1, KCNJ15, KCNJ8, KCNK3, KCNK9, KCNMB1, KCNN3, KCNQ2, KCNT1, KIAA0513, KIF12, KIF14, KIF1A, KIF26A, KIF6, KLF13, KLF4, KLHL18, KLHL21, KMT5B, KNDC1, KPNA6, KSR1, LANCL2, LARGE2, LBR, LCN12, LDLRAD4, LGALS4, LHFPL7, LHX5, LINGO2, LMO1, LRFN2, LRRC3, LRRC74A, LRTM2, LTB4R, LTO1, MAMSTR, MAP1LC3C, MATN1, MCFD2, MCHR1, MDGA1, MEAK7, MED9, MEOX1, MEPCE, METTL8, MFAP2, MGLL, MGMT, MICA, MINDY3, MMP28, MPG, MPPED1, MRTFB, MSX2, MUC6, MUSTN1, MVB12B, MYBL1, MYEOV, MYH13, MYL9, MYO15B, MYOM3, NAALADL2, NCOR2, NCS1, NDRG1, NDUFA13, NDUFV1, NEGR1, NFKB2, NHERF2, NLRP12, NLRP5, NME3, NNMT, NOP2, NPPA, NR1D1, NSMCE3, NUDT16L1, OCSTAMP, ODC1, OPTC, OR6J1, ORAI2, ORM1, OSGIN1, OTP, OTUB1, OTUB2, OXT, P2RX7, P2RY2, P3H1, PACS1, PADI1, PALM2AKAP2, PAX7, PCBP3, PDE2A, PDE4A, PDIA5, PDK2, PDZD8, PEBP1, PEDS1-UBE2V1, PEPD, PER2, PEX14, PGBD5, PGLS, PIGZ, PIK3R5, PIM3, PIN1, PITPNA, PITX1, PJVK, PLA2G2F, PLCG2, PLEK2, PLEKHA1, PLEKHF2, PMEPA1, PMM1, PNOC, PODXL, POFUT2, POP1, PPARA, PPARGC1B, PPIF, PPOX, PPP1R26, PRDM11, PRDM16, PRKAG2, PROC, PROK1, PRPF18, PRR15, PRR7, PRRC2A, PRSS21, PRSS57, PRXL2C, PSAPL1, PSAT1, PTBP2, PTCH2, PTGIS, PTPN18, PTPN23, PTPRCAP, PTPRD, PTPRF, PTPRG, PTPRN2, PTPRU, PTTG1IP, PUS1, PXDC1, PXDN, RAB20, RAB43, RAB6C, RAI14, RASGRP3, RB1CC1, RBBP6, RBFOX1, RCOR2, RGS3, RHOBTB2, RHOU, RIPK4, RNASEH2B, RNF180, RNF26, ROR2, RPL3, RPL38, RPL7, RPLP0, RPLP1, RPS24, RPS3A, RREB1, RRM1, RSAD1, RSBN1L, RSPH6A, RXRA, SACK1G, SALL3, SAMD5, SAMD7, SAMM50, SARDH, SART1, SATB2, SCAF8, SCARB1, SCRN2, SDK1, SDK2, SEC13, SEL1L, SELENOH, SELENON, SEMA4C, SEMA5B, SERBP1, SERPINA11, SERPINH1, SETBP1, SFXN1, SFXN5, SGK2, SGSM3, SH3GL1, SKI, SLC12A7, SLC13A5, SLC1A4, SLC24A3, SLC25A37, SLC2A10, SLC2A7, SLC35E4, SLC35G4, SLC39A11, SLC41A3, SLC5A2, SLC5A3, SLC6A20, SLC7A10, SLC7A5, SLC9D1, SLCO2A1, SMIM29, SMNDC1, SMO, SNTB1, SORBS1, SORBS2, SORCS2, SOWAHB, SOX10, SOX11, SOX8, SP3, SPATS2L, SPDYC, SPMAP1, SPNS2, SPRYD3, SPSB1, SSBP2, SSR1, ST3GAL1, STAT6, STIM2, STUM, STYXL1, SUCLG1, SUSD6, TAFA5, TBC1D21, TBC1D22A, TBX18, TBX2, TBX5, TCERG1L, TCF21, TCF7L2, TEAD1, TEF, TEP1, TEX22, TFAP2C, TGM2, TGM6, THBS2, THOP1, TLCD2, TLDC2, TLE1, TLE3, TLN2, TLNRD1, TM7SF2, TMEM126B, TMEM132C, TMEM160, TMEM161A, TMEM17, TMEM200C, TMEM45A, TMPRSS9, TNFRSF1B, TNR, TNRC6B, TNS3, TOP2B, TRAF3IP2, TRIM65, TRIM8, TRRAP, TSC22D3, TSKU, TSNARE1, TUBGCP4, TXNRD2, UBE2QL1, UBE3A, UHRF2, USP13, USP44, UVSSA, VAV2, VEGFA, VKORC1L1, VPS13D, WDR45B, WDR5, WIPI1, WNT10A, WNT5A, WNT9A, WSCD2, ZBTB40, ZBTB43, ZBTB7B, ZC3H12A, ZDHHC8, ZFAND3, ZFHX3, ZFP36L2, ZFPM1, ZHX2, ZMIZ1, ZMYND11, ZNF18, ZNF212, ZNF354C, ZNF507, ZNF618, ZNF7, ZNF716, ZNF768, ZNF775, ZNF862, ZNF880, ZNHIT3, ZSCAN25

Column: 13059_2014_533_MOESM1_ESM.xlsx-Supplementary_table_S5-Unnamed_19
Genes (657): ABCA4, ABCB9, ABCG8, ABLIM2, ABLIM3, ACO2, ACSBG2, ACTL8, ACTR3, ADAM12, ADAMTS7, ADAP1, ADARB2, ADCY6, ADGRB2, ADSS1, AGAP1, AGAP3, AGPAT3, AGXT, AIPL1, AJAP1, AK5, AKIRIN2, ALOX5AP, AMN, AMOTL2, ANKLE1, ANKRD33, ANO1, ANO2, AP2A2, AP5Z1, APEH, API5, APLNR, APOBEC3A, APRT, AQP12A, AQP3, ARF1, ARFGAP3, ARGLU1, ARHGAP39, ARHGAP8, ARK2C, ARMC7, ASIC1, ASRGL1, ASS1, ATF7IP2, ATP10A, ATP12A, ATP13A2, ATP6V0E1, AVIL, B3GNT2, BAIAP2, BCAR1, BCDIN3D, BCL11B, BCL7A, BCOR, BCS1L, BEGAIN, BOK, BRD3, BRI3, C10orf71, C10orf90, C11orf21, C16orf86, C1orf174, C20orf173, C2CD2, C2CD2L, C2orf72, C7orf33, CACNA1B, CALN1, CAMK1D, CAMK2B, CAMK2G, CAPN11, CAPN7, CARHSP1, CATIP, CBARP, CBFA2T3, CBR1, CBS, CBX7, CBY3, CCDC174, CCDC8, CCND1, CCND2, CD151, CD247, CD7, CDC123, CDH23, CDH4, CDPF1, CDS2, CDT1, CDV3, CENPM, CES2, CFAP20DC, CFAP46, CHGB, CHMP6, CIBAR2, CIDEC, CKS2, CLCN5, CLDN20, CLEC16A, CLEC2L, CLIC1, CMIP, CNPY1, COL18A1, COL26A1, COL2A1, COLGALT1, COQ8A, CORO6, COX4I1, COXFA4L3, CPSF1, CR1L, CRACD, CREB3L2, CREBBP, CRISPLD2, CRK, CSNK1D, CTCFL, CTIF, CTNND2, CTSB, CTSL, CTSZ, CTTN, CUL4B, CXCR4, CXXC5, CYFIP2, CYP26B1, CYP4F12, CYS1, CYTH1, DAB2IP, DALRD3, DAO, DAPK1, DAZAP1, DCUN1D1, DDX39A, DDX6, DEGS2, DGCR2, DGKD, DHRS3, DHX37, DIRAS1, DIRAS2, DISP3, DLEU7, DLGAP2, DLK2, DMBX1, DNAH17, DNAJB8, DNLZ, DOC2B, DOCK1, DOCK2, DPF3, DPRX, DPYSL4, DSCAM, DSTN, DUSP2, DUSP8, ECEL1, ECHDC3, EDAR, EEF1E1, EFCAB8, EFHB, EGFR, EID3, EIF4EBP1, EIF5A, ELAC2, ELL, EME2, EML6, ENGASE, EPHB1, EPN1, ETS2, EXOG, F2RL2, F2RL3, FADS3, FAM131A, FAM131C, FAM171A1, FAM43A, FAM53B, FANCF, FBN3, FBXL15, FBXO27, FEN1, FGF4, FGFR4, FGFRL1, FOSL2, FOXN1, FOXO1, FOXP1, FOXS1, FRMD1, FRMD4A, FUBP1, FZR1, GABBR2, GAK, GAPVD1, GAS1, GAS2L1, GBE1, GCDH, GDF10, GET4, GFI1, GFPT2, GINS2, GLDN, GLI2, GNA11, GNA12, GNAI2, GNAO1, GOLGA6L6, GPBP1, GPC1, GPR17, GRB7, GRK2, GSE1, GTF3C4, GUSB, H1-10, H6PD, HDAC4, HGFAC, HIVEP3, HNF4A, HOXA11, HOXD12, HPCAL1, HPN, HS3ST1, HS6ST1, HSD17B10, HSD17B14, ID2, IER5, IFFO2, IGHMBP2, IL2RA, IL4R, IMP3, INF2, INHBB, INMT, INPP5E, INSC, INSM2, IQSEC1, IRF2BP2, IRX2, IRX4, ISYNA1, ITGB2, ITIH4, ITSN1, JAM3, JPH3, KATNB1, KCMF1, KCNJ15, KCNJ8, KCNK3, KCNK9, KCNMB1, KCNN3, KCNQ2, KCNT1, KIAA0513, KIF12, KIF14, KIF1A, KIF26A, KIF6, KLF13, KLF4, KLHL18, KLHL21, KMT5B, KNDC1, KPNA6, KSR1, LANCL2, LARGE2, LBR, LCN12, LDLRAD4, LGALS4, LHFPL7, LHX5, LINGO2, LMO1, LRFN2, LRRC3, LRRC74A, LRTM2, LTB4R, LTO1, MAMSTR, MAP1LC3C, MATN1, MCFD2, MCHR1, MDGA1, MEAK7, MED9, MEOX1, MEPCE, METTL8, MFAP2, MGLL, MGMT, MICA, MINDY3, MMP28, MPG, MPPED1, MRTFB, MSX2, MUC6, MUSTN1, MVB12B, MYBL1, MYEOV, MYH13, MYL9, MYO15B, MYOM3, NAALADL2, NCOR2, NCS1, NDRG1, NDUFA13, NDUFV1, NEGR1, NFKB2, NHERF2, NLRP12, NLRP5, NME3, NNMT, NOP2, NPPA, NR1D1, NSMCE3, NUDT16L1, OCSTAMP, ODC1, OPTC, OR6J1, ORAI2, ORM1, OSGIN1, OTP, OTUB1, OTUB2, OXT, P2RX7, P2RY2, P3H1, PACS1, PADI1, PALM2AKAP2, PAX7, PCBP3, PDE2A, PDE4A, PDIA5, PDK2, PDZD8, PEBP1, PEPD, PER2, PEX14, PGBD5, PGLS, PIGZ, PIK3R5, PIM3, PIN1, PITPNA, PITX1, PJVK, PLA2G2F, PLCG2, PLEK2, PLEKHA1, PLEKHF2, PMEPA1, PMM1, PNOC, PODXL, POFUT2, POP1, PPARA, PPARGC1B, PPIF, PPOX, PPP1R26, PRDM11, PRDM16, PRKAG2, PROC, PROK1, PRPF18, PRR15, PRR7, PRRC2A, PRSS21, PRSS57, PRXL2C, PSAPL1, PSAT1, PTBP2, PTCH2, PTGIS, PTPN18, PTPN23, PTPRCAP, PTPRD, PTPRF, PTPRG, PTPRN2, PTPRU, PTTG1IP, PUS1, PXDC1, PXDN, RAB20, RAB43, RAB6C, RAI14, RASGRP3, RB1CC1, RBBP6, RBFOX1, RCOR2, RGS3, RHOBTB2, RHOU, RIPK4, RNASEH2B, RNF180, RNF26, ROR2, RPL3, RPL38, RPL7, RPLP0, RPLP1, RPS24, RPS3A, RREB1, RRM1, RSAD1, RSBN1L, RSPH6A, RXRA, SACK1G, SALL3, SAMD5, SAMD7, SAMM50, SARDH, SART1, SATB2, SCAF8, SCARB1, SCRN2, SDK1, SDK2, SEC13, SEL1L, SELENOH, SELENON, SEMA4C, SEMA5B, SERBP1, SERPINA11, SERPINH1, SETBP1, SFXN1, SFXN5, SGK2, SGSM3, SH3GL1, SKI, SLC12A7, SLC13A5, SLC1A4, SLC24A3, SLC25A37, SLC2A10, SLC2A7, SLC35E4, SLC35G4, SLC39A11, SLC41A3, SLC5A2, SLC5A3, SLC6A20, SLC7A10, SLC7A5, SLC9D1, SLCO2A1, SMIM29, SMNDC1, SMO, SNTB1, SORBS1, SORBS2, SORCS2, SOWAHB, SOX10, SOX11, SOX8, SP3, SPATS2L, SPDYC, SPMAP1, SPNS2, SPRYD3, SPSB1, SSBP2, SSR1, ST3GAL1, STAT6, STIM2, STUM, STYXL1, SUCLG1, SUSD6, TAFA5, TBC1D21, TBC1D22A, TBX18, TBX2, TBX5, TCERG1L, TCF21, TCF7L2, TEAD1, TEF, TEP1, TEX22, TFAP2C, TGM2, THBS2, THOP1, TLCD2, TLDC2, TLE1, TLE3, TLN2, TLNRD1, TM7SF2, TMEM126B, TMEM132C, TMEM160, TMEM161A, TMEM17, TMEM200C, TMEM45A, TMPRSS9, TNFRSF1B, TNR, TNRC6B, TNS3, TOP2B, TRAF3IP2, TRIM65, TRIM8, TRRAP, TSC22D3, TSKU, TSNARE1, TUBGCP4, TXNRD2, UBE2QL1, UBE3A, UHRF2, USP13, USP44, UVSSA, VAV2, VEGFA, VKORC1L1, VPS13D, WDR45B, WDR5, WIPI1, WNT10A, WNT5A, WNT9A, WSCD2, ZBTB40, ZBTB43, ZBTB7B, ZC3H12A, ZDHHC8, ZFAND3, ZFHX3, ZFP36L2, ZFPM1, ZHX2, ZMIZ1, ZMYND11, ZNF18, ZNF212, ZNF354C, ZNF507, ZNF618, ZNF7, ZNF716, ZNF768, ZNF775, ZNF862, ZNF880, ZNHIT3, ZSCAN25

Column: 13059_2014_533_MOESM1_ESM.xlsx-Supplementary_table_S8-Unnamed_1
Genes (18): ALKAL1, ATF5, BMP8B, DPT, ECM1, EOMES, ETHE1, GRB7, HIF3A, IL27, PDLIM2, PNPLA3, RAB26, SCYL1, ST3GAL5, STAB1, TCF21, TP53I13
